Paper: PMC11082322
Gene lists read by software from the paper's tables and supplementary files (Rummagene). Names were converted to human gene symbols, whatever the organism studied; row order is not kept.

Column: fimmu-15-1345381.nxml-Table_1-Chemokines
Genes (17): CXCL10 CXCL11 CXCL12 CCL2 CXCL13 CX3CL1 CCL11 CXCL17 CCL22 CXCL9 CCL25 CCL21 CCL28 CCL17 CCL5 CCL19 CXCL1

Column: fimmu-15-1345381.nxml-Table_1-Source_cells
Genes (11): CCL19 CCL21 CXCL13 CCL25 CCL5 CCL28 CXCL11 CXCL10 CCL17 CXCL9 CCL2

Column: fimmu-15-1345381.nxml-Table_1-adhesion_molecules
Genes (13): CXCR2 CCR2 CXCR1 CCR7 CCR4 CCR1 CXCR4 CCR10 CXCR5 CCR9 CXCR3 CX3CR1 CCR3

Column: fimmu-15-1345381.nxml-Table_2-Receptors
Genes (8): CX3CR1 CXCR5 CCR5 CXCR3 CCR4 CCR2 CXCR4 CCR7
